Paper: PMC8482014
Source: Rummagene, which extracts columns of genes from supplementary tables. Genes are given as human symbols even where the study used another organism, and not in the table's order.

Column: Data_Sheet_1.docx-6-Columns_2
Caption: surface of the colony was opaque and yellowish and showed the formation of folds (**Supplementary Figure 1A**)  Click here for additional data file
Genes (19): ATP5PF, BAG6, CLIC1, F10, H1-0, GPANK1, F7, RLN2, F5, F9, F11, C6orf47, HMX1, PRB3, HSPB8, WHR1, F8, MSH5, F12
